Paper: PMC4418598 (part 1 of 3)
Source: Rummagene, which extracts columns of genes from supplementary tables. Genes are given as human symbols even where the study used another organism, and not in the table's order.

Column: pone.0125718.s009.xlsx-RIBOSOME-GENE_SYMBOL; pone.0125718.s011.xlsx-KEGG_RIBOSOME-PROBE
Caption: at 5% FDR, 7 of them remaining after excluding overlapping gene sets (Fig 1A, **S3 Table**)  Lists of upregulated genes contributing to enrichment in KEGG or REACTOME pathways by GSEA.The first sheet shows the GSEA report and each following sheet corresponds to an enriched pathway.(XLSX)  Click here for additional data file
Genes (84): MRPL13, RPL32, RPS19, RPL38, RPL8, RPS11, RPL12, RPL10, RPSA, RPS15A, RPL11, RPL17, RPS24, RPL31, UBA52, RPL23, RPS29, RPL27A, RPS3A, RPS18, RPS13, RPL5, RPS9, RPS3, RPS8, RPL13, RPL4, RPS17, RPL37, RPL3, RPL26L1, RPL35, RPS7, RPL26, RPS21, RPL35A, RPL39, RPL15, RPS27L, RPL21, RPL23A, RPL28, RPL22, RPL6, RPS15, RPL36AL, RPS5, RPL10A, RPS28, RPL34, RPL29, RPL9, RPS20, RPL37A, RPL13A, RPLP2, RSL24D1, RPL27, RPL30, RPS25, RPLP1, RPS6, RPL7A, RPL36, RPS12, RPL41, RPL18, RPL14, FAU, RPS23, RPS16, RPS2, RPL19, RPS27, RPS4X, RPLP0, RPS26, RPL24, RPL7, RPL18A, RPL22L1, RPS27A, RPL36A, RPS10

Column: pone.0125718.s009.xlsx-MRNA_SPLICING-GENE_SYMBOL; pone.0125718.s011.xlsx-REACTOME_mRNA_SPLICING-PROBE
Genes (106): FUS, HNRNPH2, CD2BP2, CLP1, PCF11, DHX38, POLR2A, POLR2G, SRSF4, NCBP1, SRSF6, RBMX, PABPN1, CSTF2, SMC1A, SNRNP40, CPSF2, SF3B1, POLR2E, POLR2D, SNRPF, U2AF1, SF3B5, HNRNPA2B1, SNRPE, HNRNPM, SRSF9, SF3B3, NFX1, NCBP2, RBM8A, SNU13, HNRNPH1, SRSF7, SNRPD3, POLR2C, POLR2I, CSTF1, SNRPA, SNRPB2, HNRNPUL1, POLR2L, SRSF11, DHX9, SNRNP200, SRRM1, PHF5A, SNRPB, HNRNPF, SNRPG, SF3B4, PRPF6, SNRPA1, CDC40, SNRPD1, UPF3B, PRPF8, CPSF3, SRSF3, HNRNPU, EFTUD2, PCBP2, LSM2, GTF2F1, HNRNPA3, SF3B2, POLR2J, SF3A1, HNRNPL, HNRNPR, RBM5, HNRNPC, SRSF5, SF3A2, HNRNPD, HNRNPA0, CSTF3, MAGOH, POLR2B, SNRPD2, POLR2K, YBX1, CCAR1, POLR2H, POLR2F, RNPS1, HNRNPA1, SNRNP70, U2AF2, DNAJC8, PAPOLA, DDX23, NUDT21, PRPF4, SF3A3, HNRNPK, GTF2F2, SRSF1, CPSF7, SF3B6, PCBP1, SRSF2, SUGP1, CPSF1, PTBP1, TXNL4A

Column: pone.0125718.s009.xlsx-ANTIGEN_PROCESSING-GENE_SYMBOL
Genes (56): HLA-DPA1, HSPA2, PSME3, LGMN, HLA-DRA, HSP90AB1, PSME2, HSPA1B, RFX5, CD8A, RFXANK, HLA-A, HLA-C, RFXAP, CD74, HLA-DOA, HSPA1A, KLRD1, NFYA, HLA-G, B2M, HLA-DMA, HLA-E, NFYC, HSPA1L, CTSS, HLA-F, HSPA8, HSPA6, CTSL, HLA-DRB5, PSME1, CANX, HLA-DRB1, HLA-B, CTSB, TAP1, NFYB, CALR, HSPA5, PDIA3, IFI30, HSPA4, HSP90AA1, HLA-DQB1, CD8B, CD4, HLA-DOB, HLA-DPB1, CREB1, TAPBP, HLA-DQA1, HLA-DQA2, CIITA, TAP2, HLA-DMB

Column: pone.0125718.s009.xlsx-INTERFERON_GAMMA_SIGNALING-PROBE
Genes (54): IFNGR2, HLA-DPB1, IRF5, GBP2, OAS1, PML, PIAS1, HLA-DPA1, HLA-B, PTPN1, IFNGR1, OAS3, PTPN2, HLA-DQA2, JAK2, VCAM1, IRF1, IRF6, IRF2, IRF8, IRF7, HLA-DRB5, IRF3, OAS2, CIITA, STAT1, HLA-DRB1, CAMK2B, B2M, HLA-DQA1, CAMK2D, JAK1, NCAM1, HLA-A, PRKCD, GBP1, HLA-G, SP100, OASL, SOCS3, IRF9, MT2A, PTPN6, FCGR1A, SUMO1, HLA-F, ICAM1, GBP4, SOCS1, PTAFR, HLA-C, IRF4, CD44, GBP5

Column: pone.0125718.s009.xlsx-DOWNREG_SMAD2_3_SMAD4_TRANSCRIP-GENE_SYMBOL; pone.0125718.s011.xlsx-REACTOME_DOWNREG_SMAD3-PROBE
Genes (19): UBE2D1, HDAC1, SKIL, NCOR1, UBE2D3, SMAD3, TGIF2, NCOR2, UBA52, SMURF2, TRIM33, PPM1A, SMAD4, SMAD2, RPS27A, TGIF1, PARP1, SKI, USP9X

Column: pone.0125718.s009.xlsx-NEG_REG_RIG_I_MDA5_SIGNALING-GENE_SYMBOL
Genes (30): UBE2D1, RNF125, TAX1BP1, UBA7, TRIM25, UBE2D3, PCBP2, OTUD5, ISG15, RNF135, UBE2K, RPS27A, CYLD, TBK1, UBE2D2, TRAF3, RIGI, UBA52, HERC5, NLRX1, IFIH1, MAVS, NLRC5, UBE2L6, IKBKE, PIN1, TNFAIP3, ATG12, IRF3, ATG5

Column: pone.0125718.s009.xlsx-TGFB_RECEPT_SIGNAL_ACTIV_SMADS-GENE_SYMBOL
Genes (24): SMAD3, SMAD7, PPP1CB, MTMR4, PPP1CC, TGFB1, TGFBR1, STUB1, SMAD4, TGFBR2, FURIN, UCHL5, PPP1R15A, SMURF2, PPP1CA, XPO1, UBA52, SMAD2, RPS27A, ZFYVE9, FKBP1A, STRAP, SMURF1, PMEPA1

Column: pone.0125718.s010.xlsx-ECM_ORGANIZATION-PROBE
Caption: significant enrichment score, 7 of them remaining after excluding overlapping gene sets (Fig 1B, **S4 Table**)  Lists of downregulated genes contributing to enrichment in KEGG or REACTOME pathways by GSEA.The first sheet shows the GSEA report and each following sheet corresponds to an enriched pathway.(XLSX)  Click here for additional data file
Genes (73): COL28A1, COL9A3, ADAMTS14, COL4A1, COL6A2, CMA1, P4HB, COL1A2, COL23A1, COL27A1, COL4A3, MMP24, MMP7, PLOD2, MMP17, COL13A1, BMP1, COL3A1, COL17A1, ADAMTS3, PPIB, COL14A1, PCOLCE, COL4A5, MMP15, COL8A2, CTSG, ADAMTS2, KLKB1, COL11A1, COL6A1, P3H2, COL7A1, COL1A1, MMP25, MMP14, COL5A3, CRTAP, COL5A1, COL8A1, TPSAB1, COL25A1, COL16A1, TIMP1, COL6A3, ELANE, COLGALT2, MMP8, PLOD1, PLOD3, COL15A1, MMP11, P3H3, COL5A2, COL11A2, TLL1, COL10A1, PCOLCE2, COL12A1, MMP9, COL4A2, COL22A1, MMP2, COL24A1, COL21A1, COL4A6, FURIN, COL9A2, COL4A4, SERPINH1, MMP16, TIMP2, COLGALT1

Column: pone.0125718.s010.xlsx-CHOLESTEROL_BIOSYNTHESIS-PROBE
Genes (22): HMGCS1, PMVK, GGPS1, FDPS, IDI2, IDI1, SQLE, EBP, CYP51A1, DHCR7, HMGCR, LBR, MSMO1, DHCR24, HSD17B7, MVK, SC5D, NSDHL, MVD, FDFT1, TM7SF2, LSS

Column: pone.0125718.s010.xlsx-BIOSYNTHESIS_UNSATURATED_FA-PROBE
Genes (21): YOD1, FADS1, ACOT7, TECR, ACAA1, HACD1, SCD5, FADS2, ACOX3, ELOVL5, ACOT2, PECR, ELOVL2, HACD2, ELOVL6, HSD17B12, ACOX1, ACOT4, HADHA, SCD, ACOT1

Column: pone.0125718.s010.xlsx-ABC_FAMILY_CHOL_TRANSPORT-PROBE
Genes (28): ABCD2, ABCC8, ABCA10, ABCA9, ABCC5, PEX3, ABCA4, ABCA3, ABCB10, ABCC4, ABCC3, ABCC2, ABCB6, ABCA2, ABCB5, ABCC1, ABCA6, ABCC11, PEX19, ABCA7, ABCC6, ABCC9, ABCA8, ABCG1, ABCG4, ABCD1, ABCD3, ABCB1

Column: pone.0125718.s010.xlsx-PACKAGING_TELOMERE_ENDS-PROBE; pone.0125718.s011.xlsx-REACTOME_PACKAGING_TELOMERE_END-PROBE
Genes (19): H2AC19, ACD, H2AZ1, H2AC18, H2BC21, TINF2, POT1, H2AC6, H2AX, H4C11, H2BC12, H4C15, TERF2IP, H4C8, H2BC5, TERF1, H4C14, TERF2, H4C12

Column: pone.0125718.s010.xlsx-PORPHYRIN_AND_CHLOROPHYLL_METAB-PROBE
Genes (24): FECH, FTH1, HMBS, UROS, UGT1A6, COX15, GUSB, EARS2, ALAS2, EPRS1, HMOX1, ALAS1, CP, BLVRA, COX10, MMAB, UROD, HMOX2, HCCS, BLVRB, CPOX, ALAD, UGT1A7, PPOX

Column: pone.0125718.s010.xlsx-STARCH_AND_SUCROSE_METAB-PROBE
Genes (26): GAA, UXS1, PGM2L1, GANC, PGM2, UGT1A7, HK3, GPI, HK1, HK2, AMY2B, AGL, ENPP3, UGT1A6, ENPP1, PYGL, MGAM, UGDH, PGM1, UGP2, GBE1, GYS2, PYGB, GYS1, PYGM, GUSB

Column: pone.0125718.s014.xlsx-turquoise-Table_S8A_Genes_of_the_turquoise_module_ranked_by_decreasing_module_membership_MM_from_1_positive_contribution_to_-1_negative_contribution; pone.0125718.s012.xlsx-Feuil2-Unnamed_19
Caption: gene module membership, stability score and genes belonging to enriched categories are given in **S8 Table**  List of genes in the most stable modules.Each sheet of the Excel file corresponds to a different module.(XLSX)  Click here for additional data file
Genes (1735): IGFBP5, HCST, UBXN11, NOTCH1, MCM5, LILRB3, MGAT4B, SLC9A7, ERG, VNN1, CTNND2, STIP1, TMEM266, MFHAS1, CD84, TSPAN7, SAA2, MARCKS, FTH1, PPT1, FGD6, FHAD1, ADRB3, RBM48, HAVCR2, STAC3, MCC, SPARCL1, TPRG1, SDS, P3H3, TMIGD2, SNAPC5, ING2, MKI67, TBXAS1, INO80B, STMN1, TEK, STX4, UBE2L6, RNASE2, ATP1A1, KCNK13, CENPF, CHST15, MICB, SLC22A5, NXF3, IL10, GRTP1, PRKCB, ARPC4, PSTPIP1, OAS1, NPC2, ICAM1, GRID1, FRY, GNAI1, DAB2IP, SAMSN1, MOSPD1, CAMK2B, CD83, LILRB4, VCAM1, PDZD2, EFHD2, MYH10, KLK4, GALNT6, UTP18, RBPMS2, RASGRF1, SEMA6D, ARL11, CYP27A1, CEP15, MTARC1, TPGS2, CD300A, DENND1C, PPP1R16B, NICN1, SNX24, TYROBP, KCNC4, PTPN7, PTBP3, ECEL1, ARL4C, POLI, UNC93B1, DENND2B, PHKA2, HSD3B7, MFSD12, NUSAP1, PLEKHG6, ABRACL, SPATA9, NEB, ITGAX, BHMT2, MR1, ATP6AP2, SHROOM2, MEX3B, MYH2, SCIMP, SLC2A4, ATPAF1, PKIB, ELAPOR2, DLX3, STUM, C1orf21, CTNNBIP1, EVI2B, PRXL2B, STARD8, DAGLA, SLC22A15, ZNF93, SLC29A3, LY6E, CHCHD3, GALM, CMTM7, MPP1, CTSS, CD52, TDRD5, TEAD3, TUBA1B, ATP6V0D1, LCP2, RAB13, CCL7, MMP7, LPL, RNF130, ADGRE2, BACH2, FN1, DMKN, TNFRSF1B, FCHO1, SIRPA, MEDAG, TRIM38, ZG16B, SV2B, GUCY1B1, TRABD2A, PGM5, PTGS1, ARHGAP42, DNAJB5, TET3, OCLN, KCNK6, DPH1, TVP23A, S1PR1, CALCOCO1, MASP2, FBXL18, CCL8, SH3BGRL, SOAT1, PLXDC2, AMOTL2, A1BG, RAB27A, SOCS2, HAPLN4, FKBP15, TLR5, DMGDH, WNK3, PTPRF, MICAL3, CD9, GABRE, NAP1L5, TJP2, GLIS2, LIPE, PTPRJ, VIP, MTHFD2, CHRNA7, TNFSF15, PIK3AP1, FBP1, MCUB, TSEN2, TASL, SNTB1, IKZF2, TUBA1A, OBSCN, EIF4A1, PTPN6, ATAD3C, UPK1B, ACAD11, DIAPH1, AHRR, TRIM14, BLNK, IFI30, CXCL3, ADTRP, CFAP61, PODXL, PLCH2, PRDX6, ARL4D, SQOR, CLEC10A, SLC6A1, RBPMS, OSCAR, SASH3, GAA, ARRB2, PLPP4, UBA2, IGSF6, MSX2, GPRIN3, SPINT2, CSK, KLF8, SLC5A6, ETHE1, SHANK1, USP2, CTSL, BMP4, PLAAT3, PARD6G, ESPL1, ZYX, CCDC85A, ARHGEF17, SLC43A3, DAPP1, CMTM6, SCAMP5, USP30, CRABP2, KCTD5, AASS, NKX3-1, SFXN3, HOOK2, ABCG1, CLSTN3, FBXO41, YWHAH, SATB1, ZNF267, MACROH2A1, ARHGAP45, NPY1R, ADD2, CD68, CIROZ, LHCGR, PKNOX2, ADH5, ATP6V0B, ADAP2, RBM20, NPAP1, TTYH2, SEMA3G, CTSH, NDN, HOXA7, CIAO2A, FCGR2B, SYK, RSPO4, FNIP1, EGR3, LILRB5, RAC2, SH2B3, ACSM3, PGM2L1, ABCB5, CLEC18A, DAPK1, NANS, STXBP2, HAS3, PKP1, JCAD, MRI1, PEDS1, UCP2, SLC45A3, RAI1, BHLHE40, HRH1, WNT6, SPRED2, CCL3, GLCCI1, UIMC1, BTK, ARPC5, LILRA6, ASAH2B, SLC28A2, PPARG, TMEM236, ASPHD1, PCLO, KANK2, CATSPER1, SH3BP2, DOK2, FZD1, FGR, UNC5C, ALPK2, AIF1, COQ2, L1TD1, RIPK3, AIF1L, FGF9, ZNF69, ZNF710, SLC1A4, FASN, ALPK3, SERINC4, RIC3, BNIPL, GM2A, GMPR, ADRB1, SERPINA3, PLEKHG4, THEMIS2, PRXL2A, STOX1, PLAU, SIRPB1, RNF128, TEAD1, NUF2, MADD, ARMC9, NR2F2, SYNPO2, CTSZ, TRPC4, NAAA, ACTR3, KCNK3, KMO, HEMK1, ANKRD33B, PGD, SLCO2B1, TMED9, PCDHB2, TRIM36, LAT2, C1QTNF6, E2F3, OGA, DMD, COXFA4L3, SPN, CPVL, ARHGEF7, ATXN2, NECAB1, CALM3, SIX2, MMP12, MYO1C, TREM2, M6PR, GKAP1, FABP3, GINS1, GPR183, SNAI3, TMEM121B, SLC19A3, PARD3B, ASPNAT, PDE8B, ELF4, LYSET, SLC39A8, AOAH, SH3BGRL2, IGSF9, MRC1, NR0B1, LGMN, TM4SF19, VAMP8, ARHGAP22, TOP6BL, GMIP, SLC6A7, ESR1, EPB41, UBE2C, DENND2D, MICAL1, ITGA3, GUSB, GFRA2, LYN, DNAJC5B, DMTN, RHOG, RPH3AL, PRAM1, GAL, RNH1, JAKMIP3, RASL11B, RPP25, APLN, ENTPD3, DMWD, TROAP, LCP1, C1orf198, EBF1, TNN, SSX2IP, SHTN1, TP53I3, ESRP2, FPR3, HAMP, SACK1F, SPP1, PLA2G15, LRRN4CL, SLC6A9, CTSD, SLC43A2, DDR1, CNIH3, LRRFIP1, TFEB, DLGAP5, HVCN1, HEXB, ETNK2, PGBD5, RBM47, ALCAM, CARD9, ALDH2, MMP19, GCNT2, NR1H3, CD37, EDNRA, MS4A6E, PSD4, KLHL21, EVI2A, TMEM176A, FAM107A, MAP2K3, GPC4, WASHC2A, FHL3, INSM1, VGLL3, NLRC4, CDC6, ITGA6, SLC19A1, PILRA, DHRS4, LGALS3, GPSM3, NECTIN4, HEY2, MAN2B2, B3GNT7, IER5L, DNER, FZD10, UGDH, PTPN22, ATP6V0D2, ITGAD, TMTC4, B3GALNT2, IL4R, IGFLR1, EEPD1, CCDC102A, P2RY11, HPGDS, ZNF160, ST3GAL5, PAPSS2, BASP1, PHOSPHO2, SHMT1, NCS1, ARAP2, LILRA3, DNASE2B, SPIN3, CAND2, TTK, PKD2, SLC6A12, CYP2C8, PDE6B, LIPA, CD33, FAM20C, AIFM2, DYRK2, CENPM, RNF135, ASF1B, LACTB2, CD4, GOLGA7B, CTSB, EIF1AD, CDCA3, MLLT6, H2AC6, THBS4, GALNT15, FNDC10, TM6SF1, RIMBP3, IL2RG, ACOT11, NANOG, CMIP, MARVELD3, KLHL30, ZDHHC15, CYB5R4, NPR1, MYOZ1, WSCD1, PCDHA9, KCNJ1, DOCK3, SEC14L2, IGFBP4, ETNK1, SASH1, JAKMIP2, SLC7A8, CYYR1, GSE1, CCDC88C, MYOM1, NCF2, MGP, CAPG, MIDN, C1QC, LILRB2, LIN52, WFS1, H2AC25, FAM111B, WARS1, BAIAP2, MMP14, MAOA, TAGLN2, RNASET2, ACADL, CASS4, PCDH19, CCL18, AURKB, CRIP1, PDE6G, TNFSF13, EBF2, MSTN, GATA3, TOP2A, VAV1, SOWAHD, LPXN, ATF3, FAM162B, IKBIP, HTR7, RAMP1, B3GNT2, TNC, LILRA2, HMGA1, CFL1, NAGK, RBMS2, FGF11, REPIN1, PABPC4, APLP2, CD276, CTC1, LDOC1, NPAS2, MTUS1, MBD2, LHFPL2, TSHZ1, NCKAP1L, PLEK2, TNFSF14, SPOCK2, DCAKD, PAQR8, ECRG4, TNFSF8, CSTB, ADA2, ADAM9, DNASE1L1, CEP55, APBB2, ERP29, DISC1, BGN, MECOM, TMEM70, TNFRSF11A, CDKN2A, CLEC2L, GPCPD1, ALOX5AP, HHIPL1, ZNF589, RASSF2, PRPH, C1QB, MARCHF1, DOP1B, MRTFB, CD1B, FLVCR2, DCANP1, LY96, FAM219A, CHST13, PITX1, CDK2AP1, IGFBP6, MYBL2, SEPTIN9, FKBP10, CXXC5, PLEKHA4, GNA15, SLC2A9, IL17RA, COLGALT1, GNGT2, BHMT, PRSS36, ARHGEF2, TK1, GNPDA1, OSGIN2, IL10RA, GATM, EBP, GLIPR1, TACSTD2, CCDC3, CDS1, ADORA2B, C5AR1, TBX3, KAZN, TREML1, SIRPB2, ZNF275, STC1, GPR65, RPS6KA1, RUNX1, CCNF, SLC16A14, CLEC11A, PAG1, CENPK, SIGLEC14, GARIN1A, RGS5, DTD2, LMNB1, GPR137B, SEC14L1, SLC35F1, DDX51, COX11, ADCY6, MOXD1, TLE1, JCHAIN, CELSR1, TMCC3, ADRA2B, GNB4, C19orf38, ZNF107, PCDHB9, SEMA3B, PLEKHO1, CSGALNACT1, ME2, MCCC1, GLYAT, NCAPH, KIAA0930, SLC7A5, RAB11FIP4, ADK, FXYD5, TRMT2B, CXCL8, CCNP, EPB41L4B, SPATA18, ACAT1, RUMY1, MAPK13, ADAMTS18, ZNF611, PLEK, ARRDC4, KBTBD8, SLC25A4, DPPA4, SMAD1, CDK18, CD109, SRGN, GPI, RGS3, GPHRB, TMPRSS13, HSD17B14, CRLS1, AKR1B1, TMSB4X, MYO9B, LILRA1, STBD1, PAQR5, TFRC, IL6R, RAPGEF5, CXCL16, FGD2, CNPY3, LINGO3, CHI3L1, P2RX1, TUBB3, CCNA2, OXER1, ATP6V1B2, SIGLEC15, SLC15A3, DOCK2, PMFBP1, HSPA1A, PRKD1, ANKRD16, SYBU, SBDS, GTSE1, ADAP1, SLC35E2B, ACSF2, SIGLEC1, DUSP2, NEK2, BLTP3A, BUB1, LOXL1, GALNS, SIGLEC7, MAD2L1, MEOX2, TES, PADI2, MAN2B1, SCN3B, CD53, TFEC, CCSAP, BACH1, VEGFD, RHOBTB3, PFKFB4, HCLS1, ANGPTL6, SH2B2, MYO16, FAM20A, CAP1, FLT1, RNASE6, EPAS1, SLC39A11, SETDB2, HTRA4, FOLR2, EDA2R, SLC19A2, GBGT1, TBX5, SERPINB1, CALR, DEFB124, BCL2L11, MS4A14, SLC15A5, PLXNC1, TUFT1, TTC14, DPEP2, PRSS23, MAFB, PGM1, MBP, ITGAL, PYCARD, WIPF1, NPY5R, SLA, GLIPR1L2, MROH8, ZWINT, CTSV, ZNF185, FMNL1, DNAL1, OTUD3, ADARB2, MGST1, FAM110A, MFSD1, LIAT1, E2F2, PRR11, HK1, NUDT6, MYO1E, PTK7, TPK1, ALDH1A3, USP6, FCGRT, NRP2, KCNQ1, P3H2, PAQR4, ZNF471, LAMP1, ALDH1A2, SLC22A16, CA12, RAB38, TCIRG1, GPT2, GRN, PNP, NCEH1, COL6A2, SERPINE1, TMEM120B, PTPRK, CALHM2, CLGN, ST14, CD63, SLC35G2, TLCD2, RELL2, SYNM, HTRA3, CA2, SECTM1, AURKA, MYH14, NRIP2, NRIP3, C8orf34, RUBCNL, DCSTAMP, FUT4, CFAP44, KRABD2, ORAI1, MAP4K3, GYG2, KCP, AQP7, FOXD4, WDR1, CENPA, RAB3IL1, TMC7, CCDC141, FCMR, IL1RN, SERINC2, EGR2, RASA4, SLC7A14, NDC80, AMPD3, EHD2, CES3, MREG, TDRD6, CENPL, TMEM123, PEPD, ARID5B, DUOX1, PPARD, TPM4, LEFTY2, SLC11A1, HOXC6, HOXC10, IER3, GCNT1, GPD1L, OTUD7B, MAF, CDRT4, ADCK2, NDUFAF5, HM13, SDC4, IFITM10, BAHCC1, B3GNT8, ARHGDIB, CABLES1, PRDM16, CD209, FCGR2A, ARPC3, SNAPC2, RARB, ST18, ACP5, PARVG, ANO2, FANCA, SLC4A4, FAM89A, MSR1, SH3BP1, CR1, CPNE4, ARHGAP25, CDH23, PAPLN, RAD51AP1, HS6ST1, NINJ1, FAM78A, PTPRQ, CBLN1, CAVIN2, RAB3B, TSPAN18, PECR, EMILIN1, DMAC2L, CTSC, MERTK, SEMA7A, CD86, PBK, LAPTM5, DUSP18, S1PR2, CCR5, KIF2C, KNSTRN, PSAP, S100A4, FAM47E, CD58, TTC39B, CDH12, IQGAP2, PLCB2, PIK3R6, CD163L1, ZNF585A, TRPV2, C2CD2L, DEPDC1B, CLEC4A, TMEM150B, GOLGA2, SH3BGRL3, HMMR, IL27RA, DYNLT5, FCGR1A, PATJ, ISOC1, DZIP1L, PMS2, ATG7, SOCS7, S100A10, STXBP1, DTNA, SMCO4, SLC37A2, TMEM98, S100A11, RASGEF1B, PRICKLE2, LY86, WNT5B, TIAM1, PFN2, MYO1D, ZNF668, GOLGA6L6, TP53BP2, S1PR3, SGK1, TBX4, SLAMF6, TSR1, C3AR1, USP33, PRR5L, SLC16A9, ITGA5, SEZ6L2, GLMP, CYBB, CLCF1, RYR2, CCDC88A, C5AR2, KCNN4, PDE6A, PLK3, MS4A4A, CARD16, APOC2, TDRD9, FBXO32, SPINT1, SHKBP1, BTLA, FOS, HPSE, CNR1, RASL10A, PPP1R18, GPR84, MXRA7, ZMYND15, PDPN, RERG, ACBD7, PHLPP1, IQGAP3, KLHL5, TOR4A, EYA2, PHLDA1, SYN2, SAA1, SLFN11, DOK3, COL4A5, LIPT1, ANLN, GSDME, PAK1, PMEL, GGTA1, OTUB2, ZNF835, SLC1A5, NLRP3, AKR1A1, RGS10, ECHDC3, NUDT4B, TPMT, VXN, SLC25A23, ACTG1, ORMDL3, GRPEL2, TNNI2, CHAC1, KCNE1, TPM3, ADORA3, LRRC25, KIF4A, RIMS3, OPN3, TGFB3, ZNF804A, IL10RB, SLC28A3, CADM2, PRPS2, GK, CD14, SLC18B1, PBDC1, TSPAN33, HEATR3, BCAT1, MARCO, HSD17B13, UBASH3B, AKIP1, DMRT2, JUNB, CLN6, CCL24, MCMDC2, CYP21A2, MACROH2A2, FCGR3A, STX16, COMP, UPF3A, PARM1, ESCO2, PTCRA, DUSP19, TMEM191C, CDK1, ATN1, SLC7A7, STAG3, SLAMF9, SRGAP3, PIMREG, CDKN3, ZNF526, MYO1F, STMP1, ANPEP, FAM204A, NIP7, WAS, IRAG1, KIFC1, PIPOX, COL22A1, CELSR2, EFNA5, MYD88, CSF1R, ZNF493, SLC4A8, PREX1, LRRTM4, DDIAS, RAB42, LPAR5, APOBR, LONRF3, UHRF1, SLC35E3, NAPSA, SLC40A1, DPP6, WDR76, COL9A2, FANCE, IGF2BP3, CDC45, NPR3, MGAT1, TSLP, TRIM34, HAND2, PACC1, SUCLG1, RBP5, PPP1CA, TNFAIP8, TLR8, NRROS, FBXL20, AIRIM, ALDH1A1, SLA2, PPDPF, AQP9, ZNRF3, GPNMB, F8, KLRF1, GDF15, CEBPA, CLHC1, RPL22L1, TSPAN6, B3GNT5, IL4I1, SMPD1, SLC11A2, GALNT7, CDCA8, POM121C, FAM86B1, ZNF680, TIPE2, PITRM1, SULT1C4, RAB11FIP1, ACSS3, AGPAT4, ID2, PLEKHG5, PIK3R5, MMP8, HASPIN, MELK, LSS, COTL1, RAB39A, PANX1, PTK6, LTA4H, MATK, FNDC4, HS3ST2, PTPRE, LGALS9, PLD4, FAM131B, F3, APOL6, CASP8, RRM2, CCNB1, CENPU, FCER1G, SLC16A3, LY9, SHOX2, MARCHF3, FANCI, SHANK2, CD22, EVL, SYCP1, PLA2G7, HS3ST1, TSPAN10, KIF20A, CHAF1A, ADGRA3, RPS6KL1, NAALAD2, NME4, SELENBP1, ADAMTS8, SLC25A45, CLIC1, BBC3, CDCP1, PHLDB2, PLIN5, SAMHD1, ARK2C, CCDC68, PYGM, CES4A, ICOSLG, PDIA4, ENPP3, ADAMDEC1, LILRB1, LAYN, SOX7, TMEM102, LXN, PRR15, RAP2B, FABP5, MPEG1, CCR1, ABCG2, GOLGA6C, MS4A7, SCN2A, PPP1R9B, SPDL1, TBC1D2, TYMP, BMP2K, MS4A6A, SIGLEC9, SEC14L4, SMAP2, LGI2, PLIN1, CABP1, ITGB8, ALDH3B1, AGAP1, GNA13, ABCC5, SLC36A1, RIN3, LSP1, WDR11, KIF21A, KYAT3, RAB20, RHOF, CASP7, MAGEA10, CRYL1, IL18BP, IRF5, FJX1, KCNJ5, MCAM, MYH1, PAWR, PLB1, TPBG, ARHGAP18, PTPRO, BMF, CLCNKA, ACTB, TRDN, CTIF, STRADB, TACC3, NDE1, TIMP1, PCMTD2, NAB2, LACTB, CCRL2, KLF16, CAB39, ITGB2, S100A3, ACOT2, CCDC69, NFS1, PI4K2A, VASN, ACYP2, CD163, NUDT19, CYP1B1, TCF7L2, STK10, FMO2, CCL2, SEL1L2, CDCA5, POU2F2, MANBA, FERMT3, PKMYT1, PRDM1, FZD4, TJP1, ADAM23, TWF2, HMGB3, STEAP1B, BCL2A1, APOBEC3B, NFASC, NRAS, EPB41L1, S100A6, MTHFR, THY1, ARSB, IRS1, TXLNG, PTPRM, WDFY4, ARHGAP30, FTL, MEI1, PCDHGA12, CD180, COL4A4, LRRC8E, RELT, CHRNA1, RASSF10, KIF23, CYP2S1, NFAM1, P2RX7, GREB1, STEAP3, FUCA1, SSH2, NMNAT3, ATP1A2, CDNF, YPEL4, SLC38A6, DRAM1, GIMAP6, SMTNL2, HCK, MROH7, CD300LB, CKS2, TBC1D1, TCTN2, ITGB1BP1, DLG4, ITGA7, ATP6V0C, HOXB8, ESR2, NAGA, PTTG1, SRC, SLC67A1, SHCBP1, BUB1B, IKBKE, CXADR, TMEM79, MFSD2A, PIGT, EZR, OSBPL3, TFCP2L1, PLAUR, SEL1L3, EMP3, MMP9, DEPDC1, ASPM, CLIC5, FARP1, C2, ADGRF5, TBC1D8, SLC26A7, OLFML3, MRAP2, TGFB1, SLC17A9, PBLD, IER5, TNFAIP2, SH3TC2, TYMS, SLC35F2, MCM2, G6PD, DCUN1D3, ITGAM, PLEKHB2, CFAP119, CENPE, PRKX, GLA, SLC12A4, TMEM86A, FBXO27, DCAF16, CEACAM1, CA8, SOX6, PTEN, ACO2, CLCNKB, GABRB2, NRK, PROM2, MAST4, NLGN1, GSTO1, C1orf162, DOCK5, CASP1, SLC16A10, NT5C2, CTF1, ACP3, RGS19, DPYSL4, SLC6A6, GPRC5B, HEBP1, SLC1A2, GALR1, ACRBP, EBF3, HPS3, XPNPEP3, KLHL6, CACNA2D2, ARPC1B, RTN4R, OLR1, CHST11, PLAT, TMEM130, XTBD1, CNTD1, SLC6A8, PIEZO1, CYTH4, VASH1, COX6B2, STC2, SLC26A11, ABCA5, DHRS9, GPR85, NFKBIE, SIGLEC5, ST6GALNAC3, CCL22, NMUR1, ATP6AP1, RGS1, TGFA, NCAPG, HEXA, ABHD12, SLC16A6, NPL, IGFN1, CCNB2, ATP1B1, FCGBP, AIG1, GPR39, CMSS1, SYNGR2, PYCR1, TMEM140, P2RX4, C9orf85, GDF5, LYZ, ARAP1, ITSN1, PALM2AKAP2, GRIN2D, S1PR5, DUSP10, PLD3, RGS6, TMEM51, CHIT1, SEC11C, LMTK2, HJURP, PIGP, BNIP3, REEP2, COG7, AFF3, MILR1, ANKS1A, RDH10, SAPCD2, ATOSB, ENPP1, ACP2, CCL4, SLAMF7, TM7SF2, CCL13, KCNAB2, CACNG8, BCL2L15, STOM, ADAMTSL3, CD300C, ZNF615, F5, HSD11B2, SLC20A1, BIRC5, CYP1A1, KYNU, DIPK2A, GPRASP1, SPOCD1, BLOC1S2, LSAMP, C1QA, KIF1C, SVEP1, ALOX15B, TRIM47, PRRX2, CMTM3, SQLE, TDRD3, EPB41L4A, PLA2G2D, MYO5A, SLCO2A1, HK3, TNFAIP6, CYBA, GNG4, GUCY1A1, NQO2, CD274, MAPKAPK3, TRERF1, AGMO, VSIG4, GNG5, OMA1, APOBEC3F, ARPC2, LPAR2, CHST8, MELTF, PCDHGA3, CXXC4, DOT1L, PPM1E, RCSD1, PDE4A, PIP4K2A, KIF11, OTOA, KLF15, ALDH7A1, GALNT12, ARHGAP11A, METTL1, DMXL2, RIOX1, PKD1L1, ATP7B, DIRAS1, BCL10, ZNF385A, NR4A3, BTG2, EXD1, PRPF40B, SERTAD3, CYB5D1, PLK1, FBXW10, PYGL, GREM1, MNDA, KIAA1671, PLOD3, LGALS8, LAMC3, AMDHD1, PFKFB1, APOBEC3C, OTULINL, ZNF765, EMILIN2, KLLN, LRRC61, RARRES1, LIMK1, PAX3, TTYH3, SLAMF8, TPX2, PITPNM1, PLBD1, FZD5, PKM, APOC1, NIBAN2, GSAP, GCFC2, TPP1, TTPA, IGFBP7, SLC7A1, SMS, KIAA1217, SPI1, PCDHB12, GBA1, CDT1

Column: pone.0125718.s014.xlsx-turquoise-Unnamed_4
Genes (132): SECTM1, LILRB5, IL27RA, CD276, APOBEC3F, LY96, STXBP2, BTLA, CHIT1, CCL22, CLEC10A, C5AR1, ICOSLG, TLR5, CD300A, CXCL8, LY86, ITGAL, IL2RG, TREML1, IL10, SLC11A1, TNFSF14, SLAMF7, CD1B, MR1, CCR1, CYBB, NCF2, FCGR3A, NLRP3, CD300C, LCP2, HAMP, TGFB1, NOTCH1, BLNK, PAG1, IKBKE, MBP, BCL10, FTH1, MICB, IGSF6, CD83, PPARG, C1QA, KYNU, MYD88, SEMA7A, CNPY3, CCL13, ITGAD, LY9, CYBA, CD86, CD4, SPN, TREM2, LILRA6, CXCL3, VAV1, FCGR2B, LCP1, CCL7, LILRA3, FCGRT, PNP, CD274, IL4R, TFEB, TIPE2, CCL8, CARD9, GPR65, CD300LB, TNFRSF1B, TLR8, C1QB, CR1, IL1RN, CCL4, RAB27A, GPI, IL6R, PMS2, OLR1, CD209, POU2F2, CCL2, ICAM1, FCGR1A, C2, AQP9, FCER1G, VSIG4, RGS1, LILRB2, CCR5, LILRB1, CTSS, TNFSF13, CTSC, SLA2, C1QC, TNFSF8, LILRA1, ORAI1, VNN1, BNIP3, WAS, MASP2, CD14, CXCL16, LILRB4, ARHGDIB, ENPP1, JCHAIN, CCL3, FCMR, IL18BP, ENPP3, TNFSF15, OAS1, CLEC4A, GPR183, SAMHD1, CD180, APLN, ACP5, MYO1F, CCL18

Column: pone.0125718.s014.xlsx-magenta-Table_S8B_Genes_of_the_magenta_module_ranked_by_decreasing_module_membership_MM_from_1_positive_contribution_to_-1_negative_contribution; pone.0125718.s012.xlsx-Feuil2-Unnamed_6
Genes (219): PCDHB16, ITIH4, SCAMP4, PF4, TRAT1, ATF7IP2, HBB, PLXNB2, TBC1D10C, CD3D, FCRL3, PTPRD, CARD11, PIERCE1, LEPR, ZNF419, CD7, GPR171, RUNX2, ZNF587B, FKBP8, CD27, KIF21B, NLRC3, REM1, SERF1A, ZAP70, ATG10, MFGE8, MYL4, NIPA1, CD3E, SYTL1, TBX21, CCR7, HSP90AB1, MYBL1, BRD3, TRIM58, CD5, NKG7, MTG2, GZMK, GZMA, FSBP, CYFIP2, TMC8, HSCB, CD79A, FAS, ADGRG3, ANKRD22, FFAR2, ZNF573, NDRG3, ZNF670, FLCN, SP140, SAMD3, SBK1, CBS, GNLY, SMO, NHERF1, FAM241A, HOPX, CYFIP1, F2RL1, HBG2, SH2D1B, MAL, S1PR4, ZNF850, NRGN, ABHD12B, PGA5, HOXA11, C19orf33, PCDHGC3, GZMB, WASHC2C, NAMPT, RASGRP1, SH2D1A, PHOSPHO1, SLC4A1, SKAP1, THEMIS, INAVA, ORC6, PRF1, ZNF677, ANK1, LTK, CD79B, ITGA2B, SAMD5, TNFRSF10C, ZNF823, SLC38A1, CHRNE, H2BC18, FASLG, MZB1, BCL11B, EPCIP, HBA1, MMP25, GSG1, EOMES, PPBP, ADGRL3, LHPP, COPG2, BICDL1, HBD, CXCR1, CD40LG, KLRB1, CSF2RA, ITGB7, PDE7A, TCF7, KRT8, GZMM, TESPA1, JAK3, ADGRG5, PTCH1, IL18RAP, CPA1, CHST5, IL7R, ANO9, HBA2, CMTM5, SLAMF1, CD2, MCOLN2, NSA2, CD6, SEPTIN1, TENT5C, FRAT2, CPB1, CTLA4, HBM, SH3RF3, IL2RB, CST7, HBG1, LEF1, SIT1, NOTCH3, SLC9B1, ACAP1, GPRC5C, NELL2, CTAGE4, ZNF124, GRAP2, SEPTIN5, POU2AF1, PTPN20, SLC25A37, OR2A7, SLC2A1, TARP, C1QL3, LCK, REC8, ITK, PRKCQ, DOC2B, SMPDL3A, SPATA7, APOBEC3D, CD8B, RUNDC3B, CYSLTR2, DZANK1, ATP2A3, GLRX, CARMIL2, KCNA3, MS4A1, PCDHGB3, ZNF808, PTPRCAP, LTB, ZNF557, CCT6B, LRG1, PLAC8, UQCRHL, PRKCZ, CD8A, NSL1, R3HDM4, ZNF831, PCDHB14, ALAS2, CD247, PIM2, AHSP, UBASH3A, PDZK1IP1, GPR63, SNX22, UBD, PGA3, HBQ1, MAP3K7CL, APBA2, TINCR, NIBAN3, DGKA, CXCR2, HECW2

Column: pone.0125718.s014.xlsx-magenta-Unnamed_4
Genes (48): PTCH1, LCK, CYSLTR2, PTPRD, NHERF1, SKAP1, PRKCZ, PF4, GPR63, CD247, JAK3, KLRB1, ITGA2B, CD8B, CD8A, ZAP70, TCF7, FFAR2, ADGRL3, DGKA, IL7R, LTK, LEPR, LEF1, PPBP, GPRC5C, ADGRG3, GPR171, CD79B, CD3E, FKBP8, F2RL1, FRAT2, THEMIS, CD2, CCR7, CD3D, ADGRG5, SMO, CD7, ITGB7, CXCR2, CD79A, IL18RAP, CD27, CXCR1, S1PR4, NOTCH3

Column: pone.0125718.s014.xlsx-magenta-Unnamed_7
Genes (9): HBG2, HBM, ALAS2, HBB, HBD, HBG1, SLC4A1, AHSP, HBQ1

Column: pone.0125718.s014.xlsx-tan-Table_S8C_Genes_of_the_tan_module_ranked_by_decreasing_module_membership_MM_from_1_positive_contribution_to_-1_negative_contribution; pone.0125718.s012.xlsx-Feuil2-Unnamed_7
Genes (181): TLR6, METTL4, RGS14, TLR1, ALOX5, APAF1, HACD4, PCDHA4, PALM, MYO1G, FCGR3B, PTPRC, CD1D, SLCO4C1, ELN, NPHS1, TMEM154, GPRASP2, NCF1, CLEC4E, ASGR2, GALC, EFHD1, SEMA4D, ERMN, BCR, ZNF415, GBP5, TLR2, CRYZ, SEPTIN6, ZNG1E, VPREB3, C9orf40, RAP1GAP2, LGALS2, CSF2RB, CALHM6, AP1S2, TSPAN5, ALDH4A1, CD48, MTX2, C11orf21, MXD1, AMPD2, KCNJ15, SPDYE8, PTAFR, TMEM71, FUT6, ADAM28, MEFV, USP15, SIGLEC10, FPR2, TNFRSF9, HAL, RGS2, ADAM8, NFE2, BIN2, MGAM, ANKRD44, RIPOR2, SLC24A4, SNX20, CLEC7A, GCA, ZNF385D, FPR1, RNF149, CEACAM4, JAML, CD244, BIRC3, CSF3R, FAM90A1, S100A8, SLC29A4, TSPAN32, S100A9, NUP210, APOBEC3A, CORO1A, DOCK8, GLT1D1, CD300E, CD101, CLEC12B, MRE11, CCDC148, AICDA, ZGRF1, RGPD2, SELPLG, IL21R, TAGAP, SPATA13, CX3CR1, TRAF3IP3, RGS18, CXCR4, FBLN5, CCDC163, FYB1, TOGARAM2, CFP, CD300LF, FAM117B, MYCL, LILRA5, FCN1, NLRP12, TREM1, TCF7L1, RAB15, NOD2, VENTX, CHD1L, LST1, ADAM19, VNN2, SGK3, IKZF1, RASSF5, SELL, HSPA6, JAG1, PROK2, SEMA4A, RUNX3, PIK3CD, IL1R2, LY75, CDA, SYT15, SORL1, TXK, ARHGAP9, SERPINA1, CD82, C16orf54, ZNF845, TUBB1, HOXC5, SGO1, CLEC5A, IRF1, FGD3, CCR2, SNCA, IL1B, GPC3, CLEC12A, PARP14, STK26, PIK3CG, KCNJ8, PDZRN3, S100A12, KCNC3, C1orf210, STEAP4, TUBGCP5, HSH2D, FBN2, LIMD2, GAPT, PARP15, PMAIP1, PLPP5, RETN, EFHC2, MCF2L2, NOS2, CYTIP, ITGA4, GARRE1, MANEAL, ADGRE1

Column: pone.0125718.s014.xlsx-tan-Unnamed_4
Genes (29): ALOX5, S100A9, CORO1A, MEFV, S100A12, NOD2, S100A8, NOS2, KCNJ8, PTPRC, CSF3R, SNCA, TLR1, APAF1, CX3CR1, CCR2, CXCR4, CFP, PTAFR, LY75, CD48, PROK2, TLR2, TLR6, CLEC7A, CD1D, IL1B, FPR2, SERPINA1

Column: pone.0125718.s014.xlsx-darkmagenta-Table_S8D_Genes_of_the_darkmagenta_module_ranked_by_decreasing_module_membership_MM_from_1_positive_contribution_to_-1_negative_contribution; pone.0125718.s012.xlsx-Feuil2-Unnamed_23
Genes (80): EPCAM, CD3G, KRT15, PRC1, GJA5, GREP1, FLG2, TRIM29, COL7A1, CST6, FZD3, LYPD3, TP73, KRTDAP, MRPS18C, C4A, CDH13, RND2, COL16A1, SBSN, SUMF2, FLG, SLC14A2, CLSPN, KRT77, KRT10, TNFSF9, KRT1, DSC3, CDSN, TFAP2A, EVPL, HDDC2, CALML3, LGALS7B, SPX, SFTPD, GATC, COL17A1, FGFR3, KRT14, KL, EPS8L1, PLA2G2A, LY6D, GEN1, CHRAC1, CALML5, CLDN1, KRT5, RGPD6, C11orf52, SCEL, IRF6, TNFRSF19, WIPF3, PGAP4, LAD1, DSG1, CILP2, LGALS7, KRT2, DSP, GRIA1, ANXA8L1, C4B, SPICE1, FXYD3, VEGFB, PCDHA11, PKP3, SFN, TP63, DSN1, CDHR1, MYLK, HEYL, S100A14, C1orf115, ARL15

Column: pone.0125718.s014.xlsx-darkmagenta-Unnamed_4
Genes (18): COL7A1, FLG, KRT1, DSP, TFAP2A, KRT10, CALML5, IRF6, COL17A1, KRT2, KRT15, KRT5, CST6, KRT14, TP63, EVPL, SFN, SCEL

Column: pone.0125718.s014.xlsx-paleturquoise-Table_S8E_Genes_of_the_paleturquoise_module_ranked_by_decreasing_module_membership_MM_from_1_positive_contribution_to_-1_negative_contribution; pone.0125718.s012.xlsx-Feuil2-Unnamed_17
Genes (455): TC2N, FGD4, ATP1B4, LRP4, NIPAL2, ANKIB1, SLK, SUV39H2, QRICH2, GSDMA, DENND4A, THAP8, GALNT4, C21orf91, MIGA1, KCNS3, REV3L, IRX5, DACT3, MIB1, CCDC73, NCOA2, VIPR2, ADCY2, STT3B, TRAPPC14, GMCL1, LIN7A, MGMT, ZFHX4, FEM1B, PRKAR1A, GTF2A1, DDI2, SLC35F5, SPIN1, AKAP11, ZNF12, CEP135, ATRX, PRICKLE1, TXNDC16, STRN, FUBP1, INPP1, ACOX3, TMED8, UBALD1, EIF2AK2, AGL, TRIM4, BIRC6, ACAP2, MSC, SETBP1, TAGLN, PCDHB7, DPYD, PHF20, SIGLEC6, SKIC3, KDM8, MPP7, RCN3, RABEP2, QSER1, HIPK3, KLF12, ZNF699, PDZD8, KIAA0232, G2E3, ANKRD50, DBNDD1, GRK5, TAOK1, MPV17L, SPOPL, NUDT18, ABCD1, VPS13C, NBPF10, ZNF764, CTDSPL2, SMAD5, AVL9, AP5Z1, RUMY4, CDC50A, CAPN7, ZNF433, LPIN2, PCSK7, BRWD1, SYNDIG1, KLF3, ELK3, FOXN2, CPLANE1, SMTN, PIKFYVE, KIF2A, GNAQ, SECISBP2L, H4C11, SWSAP1, ATAD2B, NDFIP1, PCNX1, CAVIN3, NOC4L, C14orf39, SPIN4, PIAS1, KCNT2, MAN2A1, ZNF354C, SCD5, TMOD2, DENND5B, ZNF117, CCN1, MAP3K2, LRP6, CYTH2, ROCK2, ZNF780B, AIPL1, CDK11B, NDNF, NBEA, MARCHF6, GDA, PIK3C2A, CHD9, CEP44, DPP8, NECTIN3, BLTP1, PRKDC, ASCC3, ITSN2, CHI3L2, TAX1BP3, RORA, RB1, SOX5, ZBTB10, TRADD, ASXL2, ADGRL4, RANBP2, BDP1, NAPEPLD, MVP, RBM43, ZNF24, RAPGEF6, FCER1A, USP24, ARMCX5, ZNF81, MGAT4A, RECQL, MCTP2, SMCHD1, DTX2, NEK8, HMOX2, CRACR2B, IPO5, FAM171B, LTN1, CPNE3, LRRC4B, CCDC180, VPS13A, TMEM17, SLC52A2, PTER, HEATR1, ZNF704, ROCK1, PJA2, LPP, NR3C1, ERCC6L2, POLR2M, USE1, SMG1, PTPRG, ZNF790, TTC3, PRKCA, CLIP3, MTHFS, JMJD1C, ZNF521, ATF7IP, MOB1A, PLEKHA8, PRKG1, SEL1L, CXCL9, PPM1L, TNPO1, ERCC4, ZNF217, MAB21L3, ATP11B, ZNF84, DYNC2H1, XRN1, H2AJ, ANKLE1, GYS2, LRRC34, CCDC124, RFX7, SNX13, GINM1, POR, SRL, BSG, CAST, SULT1A4, PHACTR3, PTCD1, SNX15, SYNE3, ZNF177, GCC2, ZNF816, SCN3A, NAA10, BBX, GFRA1, IL17RE, MOV10, SAMD8, KITLG, EGFR, MAML2, HYPK, ACSS1, CFH, ATP7A, ARFGEF2, ZFC3H1, CPSF6, ARL5B, SLFN5, IGSF10, ZFP30, PRELID2, PDZK1, KLHL11, TBCEL, ZNF544, NHSL2, DPY19L4, NRN1L, RNF150, STAG1, CDKL5, CARF, SLC26A2, ATXN1, PGAP1, CCDC50, CAPNS1, CASP8AP2, SLC38A11, TTBK2, RBPJ, SOS1, ENDOG, RHBDD3, MED8, MIEN1, ZKSCAN1, FAM13B, HR, BOD1L1, ZBTB7C, PPP4C, IREB2, MTCL1, SVIL, SLC46A1, RC3H2, YES1, SIGLEC8, FRYL, YIF1A, ZNF714, RASSF8, RRBP1, VAMP4, RASGRF2, MKLN1, PCDH18, HTRA1, IL3RA, ZBED6, CELF2, CFAP97, STYX, LOC728392, PCGF5, PSMD8, ZNF644, ZNF155, RIC1, BPTF, BRAF, DMXL1, RESF1, AVPR1A, ATXN3, VPS13B, NIPBL, DTX4, TRIP11, B4GALT7, FRMD6, IFT80, DIAPH2, GABPA, EPOR, TCN2, ZNF595, RECK, TASOR2, ITGA1, PTAR1, GSK3B, DNAJB14, HEATR5A, ZNF430, LATS1, PIK3CA, TMEM160, RASA2, NIT2, MYCBP2, RAB11FIP2, PLCL2, GPR82, ZNF292, MAN1A2, C16orf89, TDRD10, TMPRSS5, ARHGAP5, RNF19A, CAMSAP2, CTU2, ZNF138, SRM, AEBP2, NF1, ASTN2, FRS2, DDR2, CEL, BROX, CERS6, CREB1, UBXN7, TMEM214, CCDC186, FHL5, LY6H, FKBP7, TRPS1, NEGR1, SCX, ETFA, AP1M2, PCDHGC5, CNTN1, PRSS35, FYB2, SHPRH, PBRM1, MGRN1, KCND3, TET2, CPD, FFAR3, OSBPL8, APPL1, GLCE, CYBRD1, RBL2, GPSM1, FSTL3, MYO9A, ATP8A1, MYL9, SCYL2, TBC1D4, SHOX, ZBTB38, GPATCH2L, ZNF658, CD302, IL6ST, RRAS, RABL2B, RPS6KA3, COMT, FNIP2, KAT2B, ZNF555, LYSMD4, PBX3, MED13, ACVR1, RPP38, DMRT3, LAMP3, IKZF5, OPRL1, CLOCK, MPHOSPH9, ZXDB, STOX2, MOB1B, MTREX, CHST2, PRKAR2A, SULT1A3, LRCH3, NUP58, AFF4, ST8SIA1, GJB2, FAM199X, ZNF791, CENPO, NHLRC2, LRRC58, REST, CCDC39, STAG2, ZNF148, ATE1, ADAD2, XPO1, DDX55, RSF1, SLITRK4, FADS3
